Paper: PMC7029904
Source: Rummagene, which extracts columns of genes from supplementary tables. Genes are given as human symbols even where the study used another organism, and not in the table's order.

Column: rsos191239.nxml--protein
Caption: representation of amino acids with bulky side-chain rings (H,F,Y,W), which may disfavour PPIIH formation. **Table 5**  Top-scoring regions lacking prolineMDFICRAI1CTND2MACF1KIF24NOLC1LIMD1ARHG2RU17ZFHX3
Genes (7): KIF24, LIMD1, MACF1, MDFIC, NOLC1, RAI1, ZFHX3
